Source: Rummagene, which extracts columns of genes from supplementary tables. Genes are given as human symbols even where the study used another organism, and not in the table's order.

Genes (226): BPI IL22RA2 FAM3D FGF7 PDGFRA PTGER3 C3 S100A5 IL15 CD28 AKT3 NR3C2 CXCL10 IL12RB2 IL16 CTSE CD72 TMSB10 ACTG1 NPR1 PDGFD S100A10 FGFR1 TYMP PCSK1 CLEC11A IRF1 IL34 NRP2 PPP3CC NCR3 PIK3CG IL15RA TRAF3 PIK3R5 PLA2G2A SCG2 FURIN VIM PLXND1 CXCL11 TNFRSF1B CMTM8 TAP1 TGFB3 PDGFB IFITM1 FAM3C CXCL3 BMP3 IL10 THRA GDF15 NCK1 NPPC CXCR4 VCAM1 SEMA6B IL6ST ACVRL1 CSF3 AGER SPINK5 SHC1 CXCL12 SAA1 OSMR IL1R2 LRP1 TNFRSF4 TNFSF12 IFIH1 LTA THBS1 CLCF1 CRH IL18 VIPR1 PLAU SFTPD CXCL5 NGFR FCGR2B PTGFR CALCRL EPOR POMC FAM3B MMP12 PLAUR COLEC12 SDC2 IGL SRC TNFSF9 SEMA6A ILK MX1 ANGPT1 PAEP TNFSF8 NFATC1 ARRB1 AHNAK IL1A ANXA6 PSMC3 NR2F2 SLC22A17 EBI3 FABP5 SEMA5A S100A2 RABEP2 SEMA3G S100A8 FGF2 NRG1 TLR2 GNLY CCL15 IL1RAP PSMC2 IDO1 CD1D TNFRSF1A RBP5 ACVR2A PLXNA4 DLL4 PPARG CCL14 MSR1 GREM2 CSF2RA LEPR BDNF CSRP1 FYN CCL2 CCL21 LBP AGT GZMB CXCL14 VEGFB CCL23 DES SDC3 EDNRA PTGDR RBP7 ENG PSMD2 IL10RA ADIPOR2 PDGFRB HLA-DOA S100A14 CCN1 BTK PSMD1 PLXNC1 SERPINA3 CCN2 GREM1 PTHLH THPO APOD GRAP2 CD4 EDNRB NR3C1 APLNR ANGPTL2 PGR S100A16 IGF1R ITK PTGER2 NOD2 MPO LMBR1L LTBP2 IL17D TPM2 TNFRSF18 CMTM3 SLIT2 PSMC1 TGFBR2 HGF TIE1 ISG20 TNFSF4 IKBKB TNFRSF12A ZC3HAV1 HLA-F LTB CMKLR1 RIGI S1PR2 RAET1L TNFRSF19 PDGFC CCR4 TNFRSF8 CSF2RB NOX4 SAA2 BACH2 HBEGF LTBP1 CD48 IL31RA LEAP2 PML NAMPT FGF1 GDF7 STAT1 NPR3 TAP2 CCL11 CRLF2
Column: Table_8.xlsx-Annotation-MyList; Table_8.xlsx-Annotation-Gene_Symbol
Caption: these genes were closely associated with the cell immune reactivity ( Figure 7B ; **Table S8**)  Metascape analysis of differential immune-related genes  Click here for additional data file

Genes (5): PCSK9 MMP9 SLC6A17 ZIC2 IGF2BP2
Column: Table_4.xlsx-APCs-Gene; Table_4.xlsx-markers_of_APCs-Gene; Table_3.xlsx-DFS-Gene
Caption: and found that MMP9 and IGF2BP2 were significantly related to expressions of markers ( **Table S4**)  Correlation between potential tumor antigens and APCs or APC markers  Click here for additional data file

Genes (7): CD40 CD19 CD86 CD27 CD163 CD80 CD68
Column: Table_4.xlsx-markers_of_APCs-Markers

Genes (20): ATM TTN KDM6A FAT4 STAG2 KMT2C ARID1A HMCN1 OBSCN FLG MUC16 TP53 SYNE1 EP300 RB1 KMT2D FGFR3 RYR2 MACF1 PIK3CA
Column: Table_6.xlsx-Sheet1-Gene
Caption: the most frequently mutated gene in all three subgroups ( Figures 6C, D ; **Table S6**)  Differential gene mutation in the three subtypes  Click here for additional data file

Genes (8): ZIC2 KLK6 MMP9 ABCA4 PCSK9 IGF2BP2 SLC6A17 TGM1
Column: Table_3.xlsx-OS-Gene
Caption: five genes showed a strong correlation with DFS (Disease-free survival) ( Figure 2A ; **Table S3**)  Survival analysis of OS/DFS for overlapping genes  Click here for additional data file

Genes (745): MMP9 MSR1 TLR2 TPM2 CSF2RB CCL15 TAFA5 FCER1G HLA-B CD8B NOS1 PLAU GIPR ICAM2 HMOX1 GDF6 JAK2 IL2RA TMSB10 HLA-DPA1 NCR1 CRIPTO CGB8 MUC4 FGF14 PTGER3 LTB LIF IFI30 LILRB3 BMPR2 TNFRSF18 NRP2 FGF5 TNFRSF1A VIM DEFB119 FGF6 PSMD1 CCL1 CHIT1 GDF3 NCOR2 ANGPTL6 GRB2 AMHR2 LIFR PTGDR RETN ACVR2A AGT SDC2 SCT CD3E BMP3 HLA-E TACR1 OAS1 OSMR IL32 CXCL5 ACVR2B PSMD8 CXCR3 PNOC RBP7 COLEC12 PAEP KL IL10RA IL15RA CMTM8 LRP1 RARA SBDS CSF1R FABP6 LEPR NFKB1 DLL4 S100A6 VEGFA HGF HLA-F CCR4 CHGB GRAP2 SEMA6B OGN IL7R C3 EPOR FSHR CCL13 CARD11 SEMA4B IL13 PRKCQ PTPRC TNFAIP3 FAM3B ENG SHC2 PIK3R2 FURIN MAPK14 TNFSF13B NR2F6 S100P NFYB SLC11A1 IGL FCGR3B FGF1 LTF RORA IL10 CGB5 TAP2 RARG IL6ST PIK3CG CORT FPR1 NLRX1 HLA-A TNFRSF8 IL31RA ARRB1 TSHB ZC3HAV1 IL18RAP DES CDH1 PLXNC1 CD244 CD1E GHRHR LEP NR1H4 PAK2 CD74 CETP IL13RA1 TNFSF8 TGFB3 SEMA4C PI15 CXCL16 CXCR6 RABEP1 ITGAV SEMA3F C3AR1 LCP2 BACH2 LTBP2 LCK HLA-DPB1 MX1 PTK2 PENK RABEP2 CBLB TMSB4X PTGFR ILK VIPR2 GNLY PRKCG TNFRSF10C CCR8 IFIH1 ACO1 PSMD7 PRDX2 C5AR1 IL15 PLTP NENF VAV1 SERPINA3 LBP NR3C2 IL10RB CR2 HCK S100A13 SHC1 MC2R NGF HAMP TNFRSF12A SEMA3A PMP2 C5 HLA-C RASGRP3 FAM3C CSK CHGA IL2RB EBI3 BMP6 PDGFRA SEMA4G FAS TLR1 CCR6 HSPA1L SAA1 CCL7 TNFRSF9 CKLF SDC3 IL27RA NR1D1 EDNRA TXLNA HLA-DQA2 TLR4 CXCR4 CDK4 KLRC2 HLA-DOA STC1 CXCL10 TNFRSF19 CHUK LGMN IL20RA PLXNB3 ADAR CCL23 VIPR1 PTGS2 TIE1 TNFSF18 STAB2 HSPA2 AZU1 TNFRSF13C NFATC4 NR4A3 POMC PPP3CC NCK1 PMCH CLEC11A NPPC S100B RXRA FGF10 FGFR3 CD79A CD209 CD1C KCNH2 A2M TNFSF14 AHNAK LMBR1L DUOX1 HLA-DRA CX3CL1 GH1 CCL8 NR4A1 HLA-DMA PLXND1 SYK CXCR5 CD1B VAV3 CD48 CTSG IL3RA NPY ARAF SYTL1 TNFSF9 SEMA3D NCR3 CCL21 TYROBP TGFB1 IRF7 UNC93B1 GDF10 SSTR2 CXCL3 LCN8 WFIKKN1 TNFRSF17 TNFRSF4 SEMA4A OXT NOD2 CCN1 CTSB CCL5 PPARG SOCS1 ADM2 CMTM3 TNFSF4 CTSS HLA-DQA1 STAT1 CCL4 ITK ACTA1 ACVR1B CCL4L2 F2R LOC102724971 IL18R1 RSAD2 RIGI SECTM1 IL13RA2 RXRG CBL S100A14 SPINK5 GDF15 KDR IL17D TSHR TEK ELN PSPN LTBP4 OSTN DEFA4 IL17B CD14 IL9R TRAF3 CCL25 CD8A PPP3CA TRIM22 APOD FCGRT CXCL2 GMFG IL21R CSF2RA IL1A IDO1 IKBKG PCSK2 CRHR1 ROBO1 IL1R2 CCL2 CSF3 PTPN11 APLNR HTR3A PDGFC NRTN LYN JUN BRAF GHRL RNASE2 CANX OPRL1 IL22RA2 CYBB NEDD4 PRKCB CD81 PLAUR CRIM1 ESRRA IL2RG B2M CCR1 RASGRP1 GRN EDNRB S100A10 HLA-DRB1 AVPR1B FGF18 NFATC1 BMP8A NR2F1 UCN CRLF1 NRG1 OSM AGTR1 CXCL14 SRC IL6R INHBE CD40LG AGER PSMC3 TFR2 IFNAR2 IL11 IL11RA AZGP1 PDGFD CMTM5 IL12RB1 CD22 CRLF2 LTBP1 SEMA5B CCL3 PDGFB CTLA4 MPO PLXNB1 ZYX GRP PLXNA4 ICAM1 IL34 ELANE CYLD NFATC2 FLT3LG ACTG1 ISG20 CD3D CER1 PDGFRB LEAP2 OBP2A GNRH2 SH2D1A HSPA5 NFKBIE ESR1 CLCF1 LIMS1 RBP5 FGF22 QRFP IGF1 RLN1 IRF1 ANGPTL1 CYSLTR1 PRL LEFTY2 XCR1 PTHLH KLRD1 NEO1 GLP1R VIP CCL11 FLT4 CCR5 BPI SH2D1B PSMD13 DEFB124 MICA PGR CXCL12 PTH1R CALCRL LPA ACVRL1 GZMB CX3CR1 PSMD2 AKT3 CSF3R IL12B CXCL9 PIK3R5 SCG2 NPR1 IL16 ESM1 FPR2 FYN THPO HSPA8 SPP1 SORT1 ICOS GKN1 LCN12 IL5RA SLC40A1 CCL24 IL18 MALT1 PGLYRP2 STING1 CD70 CTSE CYSLTR2 PDGFRL CCL19 CLDN4 CXCL13 SSTR5 CCL18 GREM2 MCHR1 FGFR1 IL33R TNC NFATC3 PLA2G2A SAA2 HLA-DOB TSLP CXCL11 PPP3R1 IL1R1 IL33 SDC1 SOCS3 FGFRL1 NR1I3 SDC4 NR5A2 STC2 FCGR3A JAK1 UBR1 EDN1 IGF2R VEGFB FGR FCGR2B SFTPD VEGFC FCN2 CD28 NOX4 IFITM1 FGF13 MAPK3 SEMA3E HLA-DQB1 PROK2 HBEGF ANGPTL2 CALCB KLRC4 CIITA TGFBR1 LCN1 THRA CD40 HFE SLC22A17 NGFR S100A2 VCAM1 IL21 FLT3 ARG2 ADIPOR2 NRP1 PTAFR PDF LCNL1 TNFRSF13B NPR3 TK2 IL27 NR2F2 AEN PIK3CD RAET1G MIF VTN SEMA6D TAP1 IL12RB2 CD19 S100A16 CCL26 SHC4 BTK TLR8 CMKLR1 BDNF LCN6 RBP1 IL4R ANGPT1 GDF5 EDN3 SEMA5A CSF1 PLAAT4 ANXA6 LTA CHP2 NFYA CALR HLA-DRB5 SEMA7A HCST LTBP3 INPP5D PTX3 TLR7 S100A8 TNFRSF25 FGF9 GDF7 FASLG CCN2 PIK3CA NR2C1 IL17RD CRH S1PR1 SSTR1 FGF7 RARB CD3G CELA1 ITGB2 AVPR2 CCL14 NR2E1 VDR RHOA S1PR2 LCN10 NOD1 CD247 MAP3K14 HSPA1B INHBA CCL3L1 FABP5 MARCO MMP12 TYMP TAFA1 RELB MICB GDNF GHR TNFRSF1B RAC2 PML FGF16 GLP2R CSRP1 GREM1 IL1RAP SEMA6A TNFRSF21 ADCYAP1R1 OSGIN1 NR3C1 OLR1 TGFBR2 MASP1 IFNAR1 NTF4 PDGFA CD79B TNFSF12 RBP4 CD1D THRB BMP1 S100Z PSMC1 RORB CAMP TGFB2 TNFSF11 PTN PCSK1 ADIPOQ GIP CCR10 LGR6 GPR17 STAT3 PTGER1 CCL16 ANGPTL7 UBXN1 PTGDS PGF ITGAL FAM3D PPP3CB CD72 PRF1 AVPR1A FGF2 IL6 SLIT2 IKBKB RNASE3 THBS1 TNFRSF10D BMP4 GALR3 TUBB3 PDCD1 CALCR IL24 MAP2K1 LYZ MIA GDF9 PSMC2 CBLC IGF1R S100A5 XCL2 HLA-DMB CD4 RAET1L PTGER2 CCL22 S100A11 AQP9 INHBB DUOX2 KITLG NR2C2 CD86 HDAC1 TNFRSF11B BMPR1A NAMPT ZAP70 CMA1 SEMA3G
Column: Table_7.xlsx-C2-C1-Gene
Caption: genes were prioritized as immune subtype-related genes for further analysis ( Figure 7A ; **Table S7**)  Differential expression of immune-related genes in three subtypes  Click here for additional data file

Genes (555): CD19 OSTN SEMA3E MET STAT1 S100A14 AGER RBP7 VIM SCG2 NR4A1 S1PR1 INSL4 VIP PSME2 PIK3CG JAG2 RNASEL OASL SCTR TAC1 RORB IRF1 PDGFRL ESRRG PLXNC1 PSMC6 GHR CRH IFNE SLURP1 IFNK JAG1 TAP1 GAL SHC1 GDF3 FGFR2 STAB2 CBLB CXCL5 NPY CTSE ANXA6 CRIM1 LBP TLR2 RAC1 CD40LG ADRB1 FURIN CD79A PTGFR LTBR TNFSF10 TLR7 SLC22A17 EPOR AKT3 LTB ADRM1 PTH1R GDF7 TNFSF15 PSMD10 IGF1 QRFP CRLF3 RAET1E CCL23 PSME3 NR1H3 SEMA4B HLA-F NTF4 SLC29A3 TNFRSF12A GDF11 PSMD14 FLT3 CCL17 HLA-DOA LEFTY2 TAFA2 IL17RB IL20RB MSR1 IGF1R APLNR SORT1 BMPR1A SERPINA3 BLNK NRAS GNAI1 ULBP2 EDNRB GRAP2 IFNGR1 IL18 IL38 ACVR2A FGF16 EDNRA NCR3 GPR17 PPARG PI3 FLT1 BMP8B TNFRSF13C TNFRSF10A ANGPTL2 IL15RA OSMR IL6ST SDC1 CCN1 SAA2 S100A7 TNFRSF4 KIR2DL4 GH1 IFNAR2 NR4A3 IL34 PTGDS HSPA1L CSRP1 GZMB CXCL12 PDGFB IL5RA ACVR1C CALCB IL22RA1 CCR6 SPINK5 C3 SEMA3D TGFA IFNAR1 PSMD11 VAV2 SLC40A1 SEMA7A CCR10 ADCYAP1R1 IL11RA CCL16 NPPA TGFB3 DUOX1 SFTPD ANGPTL6 OGN IL31RA PDGFC CCL20 PGRMC2 FCGRT CCN2 PMP2 RXRA PAK3 PPP3CC TRAF3 KLRC1 TNFRSF11B HSPA2 PPIA IL17D IL1R2 FGF2 PSMD5 TSHR FGF22 CD4 AR FGF1 INSR GMFG GAST SEMA3G ARRB1 HDGF IRF5 PLCG2 ADRB2 BST2 PLXNA4 NOD2 NR2F2 EBI3 S100Z RAET1G LTA ILK BPI TLR4 AVPR2 TGFBR3 FABP5 IL3RA CD81 SEMA4D S100A8 CMA1 HRAS BMP8A HGF DES IL36R RORA NR1H2 FGF13 TNF LCN6 CTSG TNFRSF1B XCR1 CSF2RB ELN CMTM7 TCF7L2 TSHB TNFSF12 ANGPT1 IFIH1 S100A5 TIE1 LMBR1L AMHR2 LTBP3 CX3CR1 VEGFB THBS1 IFNG ICAM2 LCN8 NTF3 FGF6 NPPC NPR1 DDX17 IL1R1 IL12B S100A16 ABCC4 EED FCN2 CXCL3 BDNF MX1 DEFA4 POMC CD1C PLXNA1 APOBEC3F TNFSF4 MIF PAEP ROBO2 TNFRSF14 NR2F1 PTGER2 SSTR1 CR2 BMP5 LTBP4 FGF10 SLIT2 ARTN NFATC1 AGT ULBP3 VGF IGF2 LEPR FAM3B PSMB8 RNASE7 GNLY PTGDR TCHHL1 TAFA1 CCL2 S100A11 CCL11 CLCF1 PGLYRP1 CCR9 PLA2G2A PGLYRP4 IL10 VTN PDIA2 IDO1 ADM IGL GHRL SSTR2 RASGRP3 PTN VIPR1 PSMC2 OPRL1 AREG LTBP2 S1PR2 IL16 CXCL1 PCSK2 BTK CSF2RA NRG2 NPR3 PSMD1 NRP2 TAP2 NFATC4 CXCR5 GDF10 NR1D2 APLN IL23R FCGR2B ENG IFITM1 LTB4R2 PDGFRA CCR7 SEMA6B PROK1 FIGNL2 PCSK1 MASP1 CCL15 KDR PLXNA2 RARB PIK3R1 S100A2 SDC2 CXCL10 SDC3 CXCL11 SEMA6D SEMA6C PPBP IL17B LIFR CTF1 CCL14 TAFA5 CD28 LEAP2 PTGER1 S100A7A FABP12 FGF11 TNFSF9 INSL3 PENK ANGPTL1 PDGFD TNFRSF1A ADIPOQ S100A9 TNFRSF13B FGF7 PLSCR1 HSP90AB1 IL10RA RXRG APOD TMSB15B CD1D PTGER3 CRIPTO CMTM5 GDF15 EREG RIGI NCR2 LRP1 CD79B NGFR INPP5D IL20 FAM3D SCT BMPR1B NR3C1 NFYB TNFRSF18 LCN10 EGFR AVPR1A BCL10 JUND BMP6 PML FLT4 TNFRSF8 RFXAP FGFR1 RBP5 IL4 THPO CALCRL NOX4 ISG20L2 NAMPT SDC4 VIPR2 CSF3 NR3C2 LTB4R ELANE NRG1 LCNL1 CXCR4 NOX5 SEMA6A PAK6 PRDX1 S100A12 TACR1 FYN RBP4 MC2R RAET1L VCAM1 PLAU INHBB ISG20 PGR ACTG1 FGF9 BIRC5 CD1E LTBP1 HSPA4 THRA SAA1 NRTN CRLF1 IL15 OXT CXCL14 TGFBR2 GPI FGF14 TNFSF8 IL12RB2 CCL21 FABP3 MAPT PLXND1 ACVRL1 PSMC1 HBEGF TPM2 CYSLTR1 PIK3R3 S100A10 RARA GREM2 FGF18 IL22RA2 SEMA5A TK2 PNOC GDF6 CRLF2 NR5A2 TMSB10 UCN2 CD48 ESRRA NCK1 PSMD2 PSMC3 PGLYRP3 DLL4 TEK MPO GREM1 IL1RAP BMP3 SST CLEC11A CD22 TAPBP CMTM8 LTF ZC3HAV1 APOBEC3A SEMA4C ADIPOR1 IL1B A2M LCN2 TNFRSF19 CMKLR1 CMTM3 EPGN EIF2AK2 CST4 ADIPOR2 DEFB1 KL F2RL1 BMP4 CETP S100A3 PDGFRB FAM3C PRKCB CCR4 CCL19 ITK IKBKB CD72 AHNAK BACH2 PTHLH AGTR1 COLEC12 SHC2 ZC3HAV1L KCNH2 PLAUR MLNR SLPI MMP12 GLP2R TXK GUCA2A MASP2 RABEP2 DEFB124 PSPN PIK3R5 CSF2 HMOX1 SRC NFATC2 NDRG1 ISG15 BMPR2 TYMP IL1A ANGPTL7
Column: Table_7.xlsx-C3-C1-Gene

Genes (756): IGL BST2 PLXNA2 CD209 HSPA5 ACVR2B FABP6 LIF TGFB1 TAC1 CD28 CLEC11A TNF HLA-G ZAP70 LYN CCL24 PTPRC CGB8 DLL4 LTA S100B NRAS GREM1 LCK DAXX CMKLR1 FAM3C AREG STAT3 TNFRSF21 SEMA4F CCL4 VEGFA GALP RBP5 TGFB3 IL2RB NRG2 IFNG TNFRSF4 LCN2 FCGR3A PSME3 EDNRB APOBEC3G TAFA3 CCL4L2 FCGR2B CD3G CACYBP FABP12 CD86 FURIN NFKB1 CCR5 S100A9 PTGER3 IL6 CCR1 TIE1 PROCR FAM3B TMSB4X IL17RE STING1 LCN1 ZC3HAV1 PSMD2 KIR2DL3 TYROBP GNRH2 S100A7A TNFRSF14 MIA SHC4 VAV2 GDF9 LTB4R2 RFX5 PMCH TNFRSF10D AVP TGFBR2 TMSB15B NEDD4 CCL8 PRKCQ PAK1 LEAP2 APLNR TMSB10 IL33 GKN1 CTSB FGF1 KIR2DS4 IL32 ADRB2 JAG1 VEGFB PTGDR DDX17 BCL10 BRAF SLPI MPO GIP NTF3 CD70 THRA GRN ICAM1 GZMB IL17RA CTLA4 ITGAL CCL14 COLEC12 PLTP IL34 BMP1 ANGPT1 NFKBIE AVPR1B PDGFD S100A13 GRB2 NR2C2 CSF3R KIR2DL1 CD74 ADRM1 SEMA3F ERAP2 PTGER4 IL1A PGRMC2 IL18 SST PDCD1 GMFB MICB TNFSF9 NR1I3 FIGNL2 CRLF2 PPP3CB TGFA NR1D1 IL15RA EREG IL11 SERPINA3 JAK2 STC1 FAS HRAS GAL GRP IGF2R LOC102724971 SH2D1A CXCL2 THPO BCL3 ACVR2A PGLYRP4 MAP3K14 CCL21 S100A16 PLXNC1 SLC29A3 S100A7 S100A5 TNFSF4 NFATC1 FGFR1 GUCA2A AQP9 FAM3D CSF2RB CCL1 ZC3HAV1L CCL17 COLEC10 GDF11 IL20RB INHBA TRAF3 PIK3R2 GNAI1 NOX4 NAMPT TYK2 IFI30 LTB4R ABCC4 CD1A FASLG BIRC5 SEMG2 IL31RA CDH1 PPBP PTGFR BPHL CXCL10 PAK4 ANGPTL5 ULBP2 NR2F6 STC2 VIM PSMD14 CAMP PAEP HLA-C SDC2 VCAM1 TNFSF12 BMP5 PSMB8 CLCF1 PSME2 CHUK JAG2 ADRB1 RBP1 CD1B RNASEL CHP2 GLP1R CMTM8 AZU1 PIK3CD IKBKB RASGRP1 GDNF CYLD CCN1 HSPA6 IFNGR1 FGF7 NOS1 BDNF MASP2 RXFP1 SCG2 ALB TUBB3 PRF1 CD72 CRH PSMC3 IL22RA1 TCHHL1 CXCL1 CTF1 SH2D1B EDN1 LEPR S100A2 STAT1 DEFB126 TNFRSF12A CSF1R ACO1 NCOR2 PGF AHNAK HSP90AB1 FGF2 IL18RAP SOS1 PLAUR SCGB3A1 KLRC3 F2R TAPBPL TNFSF8 HLA-B ACVRL1 JUN TLR3 TINAGL1 LCN15 CBL ACVR1C ITK INSL4 HSPA8 TNFRSF1B IL16 HLA-DRA SEMG1 AGT IL20RA S100A8 IL24 AZGP1 TRIM22 WFIKKN1 CMTM3 PIK3R3 SLC11A1 MUC4 RNASE2 LCP2 TLR1 HLA-DQA1 LTBP2 SPP1 RABEP2 PSMC5 IL10RB MARCO PLA2G2A PSMD11 ISG15 INSL3 ADAR CCL11 ADIPOR2 PTPN11 CCL3 IRF5 HLA-F ITGAV RAET1E TNFRSF1A HGF PI3 MMP12 NOD1 CCL7 NCR1 CCL23 PPP3CA ANXA6 HCK AR OASL S100A14 CXCL6 SOCS1 PLXNB1 DEFB1 NR1H4 C5 MALT1 IL20 AEN TRIM27 IL4R LTBR SHC1 RAC1 IL19 ANGPTL2 SLC22A17 PSMC6 GNLY SEMA6C ULBP3 KLRC2 PLXNA4 HSPA1A IL1R2 HLA-DMB POMC ISG20 CXCR6 BMP3 AGER INSL5 PAK6 SLC10A2 NR3C2 CARD11 CD8A CALCRL S100A3 TLR8 SAA2 FGR IFNK APOD PCSK1 UNC93B1 IL12RB1 CDK4 HLA-A FPR2 CAT NR1I2 CSF2 PRDX1 PSMD7 B2M IL36R C5AR1 LILRB3 PSME1 NRP2 IL15 DUOX2 IL17D ADM ADIPOR1 HFE VDR S100A10 NPR3 IFNB1 CCR7 UCN2 TNFRSF8 EPOR CD48 PGLYRP1 ARTN RNASE7 CSRP1 HLA-DRB5 ARAF ILK RABEP1 IL13RA2 SEMA5B CXCL17 RELA IL7 KLKB1 PTAFR CORT MET LIMS1 ACTG1 RIGI EIF2AK2 CSF1 ANGPT4 IGF2 NCK1 S100A1 SYTL1 APOBEC3C JUND PI15 PLXNB3 IRF1 IL18R1 HLA-DQA2 PML FGFR3 FPR1 TGFBR1 CCL26 TFR2 PDGFC HLA-DOA LMBR1L NCR2 CCL2 PSMD13 TGFBR3 TNC CCL5 RAET1L PAK2 PSMD10 OSGIN1 NGF LPA MMP9 APOBEC3H PF4V1 IL1RAP EDNRA SKIC2 CRLF3 TNFSF14 RSAD2 VEGFC PIK3CG PPP3R1 GIPR TAP2 SECTM1 CD3D CYSLTR2 ZYX TNFRSF10A ISG20L2 CTSE IL21R CSF2RA TAFA2 NRG1 KLRD1 PF4 PSMC2 IL22RA2 TOR2A PTGER2 KITLG TAPBP CRHR2 KLRC1 CCN2 IL27 OBP2A EGF GHRHR MAPT PTPN6 PDGFRA KIR2DL4 IL6ST CCL3L1 EPGN TNFRSF9 PDGFB MAP2K1 ITGB2 NRP1 IL38 EGFR NDRG1 IKBKG INSR HCST IGF1R CIITA PIK3CA IL17RB TCF7L2 NPPC MSTN PSMC1 PDGFA ERAP1 IRF7 NGFR PLAAT4 PDF CREB1 CXCR4 SFTPD BMP7 GRAP2 FCER1G SRC TNFRSF19 PTHLH SEMA5A F2RL1 CD1D MCHR1 CYBB NR2F2 BTK MICA IL7R NLRX1 IL10 IL6R S100A12 NOD2 NR1H3 IL17RD ARRB1 CD3E CCL15 FABP5 BPI CXCL5 FLT3LG LYZ PLXNA1 SAA1 C3 CALR EBI3 PRDX2 RORC TNFSF13B GREM2 GAST IL27RA CANX HLA-DMA SEMA4G MSR1 CST4 IL13RA1 CD4 IDO1 BLNK CD14 SBDS SDC3 GDF7 PGLYRP3 ENG CCL13 NR2C1 GDF5 AP3B1 ECD BID PPP3CC CXCL11 PGR BMPR1B NCR3 IL2RA BACH2 TPM2 IFITM1 PIK3R5 LTB S100A6 LBP LCN12 TNFSF15 LRP1 OSM NOX5 LTBP1 IL12A TYMP RELB VIPR1 NFYA SLIT2 APOBEC3F TXLNA HLA-DOB NENF CD247 S1PR2 NPPA PGLYRP2 IL12RB2 S100P ICOS CRABP1 TSLP HSP90AA1 CGB5 RHOA PSMD8 CXCL3 CXCL13 BMP8B MAPK14 TXK PLAU ESR2 PLXNA3 CXCL16 PLSCR1 HBEGF PPARG SEMA3G CELA1 OLR1 TGFB2 CER1 TNFAIP3 PIK3CB ESM1 PTK2 PPIA DES IFIH1 NR3C1 PLXND1 SOCS3 PTX3 MLNR IL9R RAC2 HLA-DQB1 TLR2 XCL2 RETN TAP1 PLXNB2 VAV1 HLA-DPB1 JAK1 SFTPA2 PSMD5 NR1D2 GPI CSF3 CXCR3 CCL20 CMTM7 FGF5 NPR1 FYN TNFSF10 CCL18 CXCL14 BTC MAPK1 SEMA6A CCR4 HDGF AKT3 CCR8 PSMD1 PROK1 SEMA6B SSTR5 MX1 FABP3 NRG4 THBS1 APLN ESRRG FCGR3B IL33R ARG2 OSMR CD8B HLA-DPA1 SEMA3A PDGFRB PDIA3 CXCL9 CLDN4 HLA-E RBP7 APOBEC3A KIR3DL2 TNFSF18 ROBO1 CXCL12 HLA-DRB1 TNFRSF18 IL1B NOX1 MC1R THRB GDF15 C3AR1 SPINK5 IL2RG IL10RA UBXN1 NR2E1
Column: Table_7.xlsx-C2-C3-Gene

Paper: PMC9769457
